Paper: PMC6345440
Source: Rummagene, which extracts columns of genes from supplementary tables. Genes are given as human symbols even where the study used another organism, and not in the table's order.

Column: pmed.1002730.s007.docx-0-INHBA
Caption: of the CAF signature. The gene lists for the CAF signature is shown in **S1 Table**  Genes used for the CAF signature, established by Isella et al. (35).CAF, cancer-associated fibroblast.(DOCX)  Click here for additional data file
Genes (21): HGF, PTGER3, PAMR1, GPC6, ANTXR1, PLXDC1, OLFML1, WNT2, KCNJ8, CCN4, EDIL3, MASP1, DZIP1, FBN2, FBN1, TGFB3, LRRC17, WNT5A, ISLR, SGCD, CH25H

Column: pmed.1002730.s007.docx-0-PTN
Genes (20): GAS1, DSEL, COL11A1, ITGA11, ADAM12, FIBIN, HHIP, PLEKHH2, MAB21L2, CHRDL1, CYGB, FOXL1, KIAA1755, BNC2, PLAT, ABCA9, GALNT15, LRRN4CL, ADAMDEC1, DPT

Column: pmed.1002730.s007.docx-0-LOC100132116
Genes (20): PDE1A, CD302, TNFAIP6, FHL1, LHFPL6, FST, RGMA, CYP7B1, MMP19, C1R, SFRP4, GLI2, S1PR3, FNDC1, TRO, RASSF8, CPXM1, COLEC12, PDPN, COL14A1

Column: pmed.1002730.s007.docx-0-MEG3
Genes (21): SGCE, SMO, DIO2, SFRP2, ADAMTSL3, SFRP1, CCL13, CCDC80, LMOD1, F2RL2, PLPP4, FOXF1, RAB31, WNT2B, ADH1B, CCDC102B, PCDH7, TFPI2, TNFSF11, GGT5, CPZ

Column: pmed.1002730.s007.docx-0-CCL2
Genes (20): MMP3, SMARCD3, MRGPRF, NEXN, ABCA6, HTRA3, OGN, EVC, PDGFRA, LOX, MFAP5, THY1, GLT8D2, SPOCK1, PTGIS, ACAN, EPHA3, PCDH18, GUCY1B1, NCAM1

Column: pmed.1002730.s007.docx-0-LOXL2
Genes (19): SCARA5, COL12A1, OLFML2B, TMEM119, DDR2, MEIS1, EFEMP1, C1S, ASPN, COL8A1, KCNE4, BOC, UNC5C, GRP, TSHZ3, MOXD1, RIPOR3, CCL11, GALNT17
